Gene lists read by software from the paper's tables and supplementary files (Rummagene). Names were converted to human gene symbols, whatever the organism studied; row order is not kept.

Genes (7): CCNB1, CDK1, CDKN1A, GAPDH, MDM2, TP53, WEE1
Column: ijms-24-14646.nxml--Gene_Name
Caption: the High-Capacity cDNA Reverse Transcription Kit according to the manufacturer’s instructions. Primers were designed (**Table 1**)  Forward and Reverse Primers Used in RT-qPCRGAPDHCDK1WEE1TP53CDKN1ACCNB1MDM2

Paper: PMC10572992
